Paper: PMC5693762
Source: Rummagene, which extracts columns of genes from supplementary tables. Genes are given as human symbols even where the study used another organism, and not in the table's order.

Column: v1.xml-Table_3-Unnamed_15
Genes (5): EPHX2 MYEOV GFPT2 ASB3 PSMA4
